Paper: PMC10239131
Gene lists read by software from the paper's tables and supplementary files (Rummagene). Names were converted to human gene symbols, whatever the organism studied; row order is not kept.

Column: 12575_2023_207_MOESM4_ESM.csv--Table_S4_The_differentially_expressed_genes_DEGs_in_TCGA-UVM_cohort
Caption: Via multivariate Cox modeling, we constructed a DL-signature based on the relative score of 1**4**  Additional file 4: Table S4. The differentially expressed genes (DEGs) in TCGA-UVM cohort
Genes (142): ABHD12 ACSS1 ACSS2 ACVRL1 ADAMTS2 ALAD AMFR ANXA2 ARAF ARPC5 ARSD ATMIN AVEN BAG3 BCAR1 BCL7A BLOC1S3 C1RL C1orf53 C2orf72 CA5B CACYBP CAP2 CAPN2 CBX5 CCNQ CDK15 CDKN2A CFAP20 CFDP1 CHIT1 CHTOP CIAPIN1 CNN3 COG2 COX6A2 CRYAB CYB5B CYB5R2 CYP27A1 DCTN2 DEDD DEGS1 DIPK1C DMAC1 DNAJB1 DNAJC15 EMC8 FBXL14 FKBP4 FXYD6 GCSH GEMIN8 GHDC GOT2 GRN GSE1 H2AC25 HDAC10 HORMAD1 HOXC9 HPN HPSE2 HS3ST2 HSBP1 HSDL1 HSPA1B JOSD1 JPT1 KARS1 KCTD10 L1CAM LRFN3 LRRN1 MAP1LC3B MAPK11 MED22 MGAT4B MRM1 MROH6 MYL12A NAALADL1 NETO2 NGRN NOXA1 NT5C3B NUDT22 NUP93 NUTF2 OGFOD1 PCBD1 PCBP2 PCDHB5 PCDHGA10 PCED1A PDE4A PDK4 PLD6 PLXNB2 PRKD2 PRODH PTK2B PTMA PWP1 RAMAC RAN RANBP10 RBM8A RGS12 RND3 SEMA6D SEPHS1 SGK1 SH3TC1 SLC12A9 SNX17 SRD5A1 STK10 STMN1 SYBU TERF2IP TM9SF4 TMEM101 TMEM102 TMEM106C TMEM117 TMEM177 TMEM198 TMEM200B TMEM26 TMOD1 TMUB2 TOMM5 TRIB3 TUBB6 TUBG2 TXNL4B UBE2Q1 VMAC XG ZNF185 ZNF32

Column: 12575_2023_Article_207.nxml--features
Caption: with log-rank p < 0.0001 (Fig. 5G). The time-dependent ROC (td-ROC) showed that 1, **3**  Univariate cox analysis of 35 prognostic differentially expressed genes (DEGs) in TCGA-UVM cohortSYBUCYB5BUBE2Q1TOMM5PCBP2C2orf72NETO2DNAJB1DNAJC15CDK15TUBB6RANCRYABTXNL4BCACYBPCAPN2DEDDZNF185ANXA2VMACNOXA1SLC12A9HDAC10TRIB3PCED1ANUDT22ADAMTS2COX6A2STK10ABHD12SH3TC1MRM1HPSE2TMEM101MED22
Genes (35): ABHD12 ADAMTS2 ANXA2 C2orf72 CACYBP CAPN2 CDK15 COX6A2 CRYAB CYB5B DEDD DNAJB1 DNAJC15 HDAC10 HPSE2 MED22 MRM1 NETO2 NOXA1 NUDT22 PCBP2 PCED1A RAN SH3TC1 SLC12A9 STK10 SYBU TMEM101 TOMM5 TRIB3 TUBB6 TXNL4B UBE2Q1 VMAC ZNF185
